Source: Rummagene, which extracts columns of genes from supplementary tables. Genes are given as human symbols even where the study used another organism, and not in the table's order.

Genes (644): SDR16C5 MARCHF3 CLSPN HBB UNG TMEM201 SULT1A1 WDR90 CEACAM7 ANP32E ITIH2 FANCI FAM111B POC1A NCAPG C2CD4A DEFB1 FAM161A ORC6 TIMELESS ANKRD40CL NUF2 GINS3 DSCC1 CCNF EZH2 FRMD3 CENPA SORD RAD54L MMD SEPTIN4 RFC2 NECAB2 KIF20A MCM3 RUMY4 TM6SF2 LIG1 CENPO PCNA CHAF1B IQGAP3 CD83 MCM5 CD36 UBE2L6 MND1 BUB1 P2RX5 GPC3 GINS1 CKS1B E2F8 SLC25A22 H2BC11 SPRY4 KIF15 SGO1 MYC ARHGAP11A GINS4 CYP2S1 ME1 SLC16A1 TMT1A AMD1 IGFBP3 SLF1 PAQR4 TEX30 DHFR PPP2R2C CYP2C18 DUSP4 INCENP JPT1 PTTG1 TM4SF4 TUBB2A GSTA1 CSTA GAL RAD54B CENPL POLR3G SMKR1 PHLDA1 KRT23 AKR1B10 RFC5 COQ2 SLCO4A1 KIF4A POLD1 REEP1 CNTNAP2 MYH4 AURKA DUSP5 UBE2T NOS2 TBC1D1 CENPE CA1 FEN1 SKP2 MPHOSPH6 FLVCR2 ALDH1A1 RANBP1 C1QL1 CIP2A NLE1 IL17RB TFEC EEF1E1 NUDT1 TM4SF20 DNMT1 CDC6 MRTO4 TMEM52 PSRC1 TIAM1 SP6 NT5DC2 NUSAP1 ARHGEF39 CENPM FAAP24 ID1 CHEK2 TCF19 CDC25A TUBG1 NDC1 EME1 PKMYT1 MASTL GUCY2C UQCC2 FOXRED2 CXCL8 CLDN7 CDCA4 DBF4 ORM2 HMGB2 RTKN2 SIRPA ZGRF1 EXO1 LMNB1 NEMP1 KNTC1 METTL1 FOS DDX39A CMSS1 RMI2 TUBA1B CENPH POLA1 ACTL8 TUBB HMMR ARMC6 DIAPH3 SLC25A19 SPAG5 PDE5A AADAC GEN1 CDKN2C CENPI HGH1 NOX1 CCNB1 AQP1 CDK5R1 PHF19 LBR NME1 PIMREG SNRPG HSPE1 CPAP EGR1 KIF11 SNRPF NEURL1B ETV5 TLR4 ETV4 ADTRP ITGB3BP RNASEH2A SH3BP1 KIF14 KNL1 DHRS11 UNC93A ARHGAP11B LGALS2 GAS2L3 TLDC2 PNP MMP1 TROAP ADH6 POLR3K SASS6 GINS2 YBX2 POLE2 NCAPG2 KIFC1 PMP22 DEK THOP1 KISS1R TUBB4B RFC3 DERL3 CDKN3 ACOT7 UHRF1 TRAIP DDN RNF157 CCDC150 HAUS7 CHAF1A TYMS HPRT1 NR0B2 PLPP1 SACK1D SMC4 DEPDC4 NSD2 CA2 KIF23 ACE2 FAM222A FBXO5 SPHK1 BICD1 POLQ RCN1 MCM6 PAICS POLA2 CYP39A1 BOP1 CEP55 P2RY6 HASPIN CKLF TIPIN RECQL4 SEPTIN3 LRP8 ECT2 CENPF SRM PECR CENPU KPNA2 ZWILCH MRPS6 COL17A1 PI3 STMN1 SLC45A3 CEP78 MZT1 RANGAP1 PLK4 RAD51AP1 CDCA7L SKA3 IPO4 SUV39H1 APOA2 NCAPD3 MIS18A CDCA3 TICRR CDT1 EPOP MYBL1 TK1 FIRRM FHL1 MCM2 PLK3 PLAC8 TINAG PYGL PRC1 MUCL3 PMAIP1 NOP16 SAP30 MMS22L SLC16A9 MCM4 RDX MKI67 NCAPH RPL39L MELK CA4 UBE2C APOBEC3B GPSM2 LRP4 DCLRE1B C21orf58 CYP4F11 AGPAT5 PLK1 WEE1 FAM216A SLC36A4 CCDC34 BIRC5 PRR11 GJB1 NCS1 ATAD2 ERCC6L NEURL1 POLR1G CPLX2 AUNIP CDC25C FANCD2 GGH CARD18 BORA WDR4 PBX3 ASPHD2 CCR6 FERMT3 CKAP2 RUMY2 TNS4 H3C3 DOCK11 PPIL1 SPDL1 CDK1 JAG1 COL5A3 PCLAF RACGAP1 LIN9 OIP5 GTSE1 C8G LGALS1 CDC45 GPA33 DLGAP5 TOMM40 CPNE7 HPN SKA1 SPC25 RHOV FABP2 KIAA0319 HES2 MNS1 SCO2 IL2RG CIT ESCO2 SHCBP1 CXCR4 ENHO TEDC2 DUSP6 FANCG CCNA2 HELLS PIF1 SLC51B E2F7 CCNE2 WDR76 DNAJC9 URB2 ATAD5 GLMN AK8 MXD3 DEPDC1 POGLUT3 OAF PSMC3IP C2orf69 RFLNB FABP1 HROB TNFSF10 NMU NEK2 NEIL3 OAT MATN2 GBA3 CTPS1 RBL1 MCM8 CSE1L RBP2 PPP1R1B MTBP RPP40 ZRANB3 TXN KIF18A RCC1 SGO2 CHAC2 MIS18BP1 KIF22 TACC3 GPR15LG CCL20 FKBP5 HNRNPAB BHLHA15 ZNF239 MEP1B WDR62 AFP RRM2 KHK XPNPEP2 RHEBL1 DMC1 PINX1 FANCM MAD2L1 NOP56 PTGER2 UBE2S GMNN TTK BUB1B WDHD1 MT2A TOMM5 DEPDC1B CDCA5 CHEK1 SSX2IP ASRGL1 H2AX CBR3 TTF2 NUP210 ID3 CHTF18 AEN SUV39H2 CENPK DTYMK SLC25A10 MPHOSPH9 DKK4 ZNF695 MALL BLM DPEP1 BRCA1 LYAR CENPW NES CDC7 XRCC2 COXFA4L3 CENPP MTFR2 ZNF367 USP31 GSTA2 MTARC1 CCNP UGT2A3 MCM7 SULT2A1 CEP128 KRT20 CDK2 CDKN2D TUBA4A CORO1A KRT13 RDM1 NDC80 LMNB2 DTL SLC1A4 LUM FOSL1 CENPN STIL E2F1 SLC30A2 PBK FADS6 PPAT BRIP1 ORC1 ATP5MC1 CDCA2 SULT1C2 HSPA4L SLC13A2 RRM1 TACC1 UGT2B7 TERT NUDT15 APOL4 MCUB TOP2A PYCR3 HOXB9 NETO2 ABCG2 FN1 CDC20 DNA2 GC ESPL1 SLC19A1 H2AC20 GEMIN6 APOA1 ASPM TONSL SMC2 IPO11 GLI2 KIF2C MON1A EPHA2 PNO1 ADCY3 AURKB MAP7D2 BARD1 HJURP ELOVL6 KBTBD8 PARPBP FANCA KIF24 TDP2 CCDC86 SAC3D1 CCND1 GLRX2 CKAP2L MCM10 KNSTRN RAD51 SNRNP25 PHLDA2 GJB2 SCCPDH PC RUMY1 CDCA7 KIF20B H2AZ1 SECTM1 SPINK4 GPR3 ARL6IP1 BRCA2 SAPCD2 FOXM1 RELT PAQR5 CDCA8 TPX2 CKS2 AKR1B1 DDIAS FANCB FIGNL1 C9orf40 CDX2 PAM16 E2F2 MAOA RPA3 CHRNA5 TUBA1C ZWINT SAMD5 PDSS1 SLC6A19 ASF1B RCCD1 TSPO2 PCK1 ANLN GRHL3 FARSB RAD18 RFC4 CLDN2 FAM20C RAN LRR1 SPC24 BRME1 CCNB2 ZNRF3 NRM GSTCD MYBL2 LYPD6 KIF18B TRIP13 VRK1 MEP1A TYRO3 TMPRSS4 SAMHD1 DSN1 CAVIN1 NCAPD2 WASF1
Column: 41388_2022_2465_MOESM3_ESM.xlsx-H-Unnamed_0
Caption: how ERRB2 inhibition rewires OAC cells along the path to resistance, we focussed on OE**1**  Supplementary Table 1

Genes (584): TIMM17B GOLIM4 TNRC18 CORO1B MCFD2 PPP4R3A CPSF1 PNRC2 RASEF NPAS2 SUN2 FOXN3 TMBIM1 ZNF428 COX7A2 CRAT SPG21 SLC17A5 PRSS8 PIK3C2A TMED3 TUBE1 TULP3 SSH2 RAB11FIP1 NEURL3 HMGA2 PPP2R1B DAZAP2 CYCS CLRN3 UHRF1 ERBB3 B4GALT1 ZNF703 CCND3 PDHA1 ESRRA DDX41 BOLA3 B4GALNT3 GTF2E2 CNN2 PKDCC VAMP3 DVL3 FASTKD1 ANKH FAM120B SLC25A5 SOWAHC RRP1B EML2 CHMP5 LAD1 ENTREP3 ELL2 FAM43A CENPM MCM7 MARCKSL1 MKRN1 FUT4 SLC9A2 PGM2L1 HAS3 PNKD RNF11 GOLGA1 MAL2 ITGA6 CTSL COA6 SRP9 FAM20B ROR1 EIF6 CDR2L GOLGA7 NDUFA8 ERLIN2 LBR CMPK1 ESYT1 UQCRC1 MYBL2 CD81 IDS CPD BRD4 BLTP3A GALNT2 M6PR HIF1AN UNG PTPN12 AURKB TTL LAMC1 SGMS2 DNAH6 HMGA1 GALNT3 APPBP2 KIF1C GLO1 PEX19 ELL3 ZCCHC2 SQSTM1 INTS10 FNDC3A UBFD1 PPARGC1A VLDLR TBC1D13 SLC35B2 GTF3C1 GLYR1 CALU SLAIN2 C6orf120 NCOA4 SETX LANCL1 PTPRN2 POU2F1 BNIP3L STIM1 HPRT1 SDHB OSBP ITGAV CD82 PIK3R1 CD63 MYOF SUCLG1 GLB1L2 BMAL2 ICE1 UBIAD1 DLG5 SPINT2 STAT5B LASP1 BYSL EPHB3 CYB5R3 GOT1 DYNC1I2 C1orf116 MYO1D PTGES GADD45B TSC22D4 RPS6KA3 PABPC4 DARS2 UBE2D3 PEF1 CALCOCO1 SOX2 REEP5 SEMA3C ABHD2 TMEM106C FAM8A1 POLD3 GXYLT1 SYNGR1 PLA2G2A RARS1 CYLD ACSL5 GBP3 JUP TM9SF3 DSC2 RAB25 MYO1C RAP1GAP FAF1 PDXDC1 TBC1D10B S100A10 B3GNT5 ATP5F1B LGALS3BP ZNF512B ATP5MC3 KDM1B PUDP TCF25 ALDH3A1 TPI1 ACTR10 RAPGEF1 CHM OAS3 MBD6 FXYD5 RAB40B MICU1 GFM2 NRP1 DUSP11 UNC93B1 TENT5C AFG3L2 CA2 DONSON NDRG1 ABHD4 CKB KIAA1217 CAPNS1 HOOK3 NSMF EDEM3 NCOR2 GSTT1 C1orf115 LAMP1 SSR3 AMMECR1 RAB12 XIAP PRMT6 AKT1S1 FASTK SMG6 MROH6 OAS1 HIP1R DOCK9 ZNF507 PHB2 HIPK3 PDCD4 UBA52 PAFAH1B2 RNASE4 SLC31A1 GIT2 CNOT6 NT5C3A VANGL1 KIF21B RAB5A CKMT1B TJP3 PHTF2 AGO2 TMEM245 DAP GDF15 ZNF669 RAB8B TMPRSS4 ADGRF1 DENND6A GBA2 GLE1 LRP5 PON2 HK2 PRKAR2A CDS1 DNPEP IP6K1 YTHDF1 PRPF40A BTBD3 ERV3-1 IDH3A WHAMM IQGAP2 EIF1 RNPEP CPNE2 FAM162A EXOC4 H1-2 GPATCH8 SPOPL SPIN1 SEC24C THBD TMEM87A GABARAP CLIC4 TMEM45B PTTG1IP GCC2 RAP1A UBE2F MDH1 GALC SIAE NPM3 PLEKHB2 DENND4B USP21 PROX1 RRBP1 ZDHHC6 RMI1 RHPN2 SPOP NEDD4 ZNF706 MBOAT7 SMARCD1 TMX2 SLC12A2 PBX2 VEGFA ELOF1 NCOA3 TOR1AIP1 SPATS2L COQ3 UBE2E3 FAM91A1 TACSTD2 AGFG2 MARCKS LSR HNRNPUL1 SPTLC1 ALDH3A2 MYH9 ATP8B1 ARRB1 SHISA6 SERP1 GPI AIDA DRAM1 ABLIM1 PPIL4 PLOD1 TOB1 CLDN18 CTTN UBA1 H1-0 VAMP4 UBN1 LMNB2 LYZ NCEH1 SFMBT1 POLR2A WNK1 CLU IMMP2L API5 MAN1A1 CCNK USP6NL PIM1 GDA ERGIC2 ATP5PO MKNK2 EFNB2 FNDC3B APOOL BICD2 BSG CDC50A CITED2 TUBB MINK1 ZCCHC3 SLC30A1 WBP1L LGALS4 SCARB2 CDH1 NEK7 MORF4L1 RALGPS2 RDH10 LY6E EI24 CAVIN1 UGP2 KCTD7 STX3 ING5 PITPNA PACS1 F5 BLOC1S6 DCP2 PPT1 FKBP4 RNF168 ERMP1 COX15 TEX30 DYRK2 ATP1B1 RYK AQP3 SDHD IL6ST SLC40A1 SEC16A GATAD2A KPNB1 POLR1B PPFIBP1 SLC30A5 COXFA4 XYLT2 CLIP2 SEMA5A ALCAM SPNS2 BTBD7 CAB39L FH GLCE ZNF367 RBL1 SLC33A1 POR IGFBP4 MUC20 SESN2 SCML1 FRRS1 WDR45B COX6B1 MAPK6 LAPTM4B MXI1 KCTD3 RHOC CLOCK PIKFYVE CPEB2 ANAPC7 VMA21 ST14 MAP2K4 BCAM PANK3 ZBTB4 SUPT5H NOMO2 EVI5L TTYH3 IL1RAP TPRG1L APMAP TGFA NIT2 NIPSNAP2 ERI1 ANKRD52 GLOD4 SLC39A10 PSEN2 MTERF3 TCN1 CLCN5 RGS5 UQCRC2 LAMC2 PANK1 DMTN ING3 ATP5MK AP1S3 NRBP1 ANKS6 VPS4A COG4 AKT2 CD24 H2BC12 SUZ12 SEC24A MUC1 KCNK6 CSTB CGN EMC10 PSMB4 DARS1 DICER1 PIP5K1A GLG1 SORBS3 MRPS5 PAG1 QKI DAG1 EIF4G2 UHMK1 ZFP36L2 GLS ACO2 EFHD2 MAP3K1 HIBADH TGOLN2 DIS3L DYNLL2 SEC23A PTPA MYB RAPGEF2 NECTIN4 ACAT1 KLHL24 ASAH1 CNTROB ACOT11 CRTAP THBS1 NDUFB5 TNPO1 USP34 GPX2 CPT1A PLPBP VDAC1 PTGES2 HINT3 PPIA NATD1 ZFP36L1 SORT1 ARK2N CNPPD1 SYNGR2 ARL14 ZBTB17 SLC28A3 HMGCS2 ZFHX3 GFPT1 STK38 EXTL3 IGF2BP3 LDLR FABP5 KRT6B RALBP1 RNF14 PPP2R5D TRIB3 AZGP1 ARHGAP35 CCNG1 RABGAP1 NT5C2 AGPAT3 CALM3 DLAT SLC41A1 KHSRP SH3RF1 BRWD1 CREB3L1 GATM ATP5PD RETSAT SZRD1 DCBLD1 GNS ABHD12 MED20 PGAP6 TCEA1 NDUFA1 SLC30A9 CHD3
Column: 41388_2022_2465_MOESM6_ESM.xlsx-B-Unnamed_0
Caption: PPARGC1A, which has previously been shown to act as a potential coactivator protein for HNF**4**  Supplementary Table 4

Genes (1013): NEDD4 KANSL3 RPS11 RPL38 C2CD4A CCNG1 RPS26 CYB5R3 LCOR PRDX1 DTX4 SMG6 ESYT1 NCOA3 SPTAN1 SAMM50 CTSH PRODH CLCN5 CANX IMMT CREB3 ACAT1 MYBL2 YWHAH THUMPD1 RPL18 CHFR STAT6 IPO8 VPS13D EEIG1 ENDOG GLYR1 CNPPD1 PDHA1 ACO2 SGSM3 S100PBP RPIA GMDS NCR3LG1 RPL23 STX3 PCGF5 KRT18 CTSE BDH1 NDUFB3 AURKA DLST FRS2 NARS1 CDC25B GIT2 CCK CREB3L4 AIDA TXNDC12 RAB12 SEC13 GLG1 APOD H2AX HIPK1 LGR4 GUF1 ATP5PB CHD7 MDH2 HACD2 ATP5MC3 KDM1B CIAO2A TROAP RPL23A ANKRD52 TCTA FMOD CPEB2 C9orf152 VDAC3 PEX19 SLC18B1 FZR1 SDHA PLGRKT PPP1R37 SACK1E DLAT ZNF629 NPAS2 SMARCD2 TCFL5 MAGED2 PABPC4 PFKP EPS8L1 ATAD3B MINK1 MYORG ICE1 AKR1A1 RPS15A FKBP11 TPM1 ABHD17C CRTAP POLR1A VDAC1 FEZ2 SLC35H1 ANXA3 RPS2 TOMM40 USP34 CDC50B GFPT1 PITPNA MADD PRSS3 UQCRC2 EEF1G NDST1 NAA30 LGALS3BP GHITM UBFD1 GGPS1 RPS18 RAB25 SSR2 RMI1 CERS2 ATP6V1F RPL10A MAP2K2 RPS21 DDOST LASP1 SEL1L RPS6 TIMM17A BTBD3 ABHD3 RPL13A SPRED1 EMC10 TRIM47 WSB2 MMACHC ANKRD17 CKMT1B TMTC3 MARS2 ADORA2A CNKSR3 AURKB MGA KLF10 MSANTD4 MRPL35 MRPL34 HLA-C SLC35F2 TPRG1L RHOBTB2 RACK1 SYNGR1 IPO5 CNOT6L SLC40A1 NDUFA9 SPATA13 TMEM214 BRI3 ATF6B TNFSF15 MYL12B MAGI1 SLC7A11 RPL4 ACADM SAT1 DTX2 TMEM129 AIFM2 MKNK1 TNKS TOMM40L TMEM164 UQCRB SLC25A12 AP2A1 MRPS12 CDCA7 FANCI NEU3 P4HB RALGPS1 YTHDF3 COPE YIPF3 EIF2AK1 PKDCC LBR CS MAN1B1 HCN3 ERGIC1 FAM199X DCTPP1 LRRC8D MMP1 SPDEF MRPL15 ANP32E QKI LRIG1 C1orf115 AGPAT3 DYNLL2 DBN1 SACS TCEA1 COG4 UAP1L1 SLC5A1 SAPCD2 STK38 RAB5A DARS1 NDUFA8 FHL2 ATP5F1C GPD1L CLTA PMM1 INTS10 GALNT3 SLC39A1 MTM1 PTPRH PLXNB2 SLC2A4RG AHR SEMA4B FXYD3 CISD1 CYCS AKAP11 IQGAP3 SERP1 MICU1 MAPDA VMA21 NOP53 TALDO1 KCNN4 HIPK2 MRPS5 AFG3L2 FABP5 HIGD2A TSEN34 PPT1 ERN2 NSMF PPARGC1A TUBA1B CDKN1A TMED9 KIF1C RRM2 ZCCHC2 TMEM62 ATP1A3 MAP4K4 CKB IMMP2L RPL41 CST3 IP6K1 PHACTR4 AFDN TRMT112 MROH6 PGK1 HPRT1 RNF14 CHM POLR2D ABLIM1 S100A16 LANCL1 SLC25A15 EFNB2 ODF2 NHERF2 PTOV1 PIWIL1 CPNE3 PPIP5K1 EEF1D SLPI CYB561 ADSS2 MEGF8 MDH1 RPL15 DAZAP1 PCDH7 ARF5 ZNF808 AGFG2 COA7 RHOC SYNGR2 SNX17 RABL3 RAB40B MRPS25 USP11 COX7B BTD NDUFB9 PSKH1 IDI1 RPS5 GFM2 CBX7 RPL27 CLASRP LTBP3 SEC24C MUC20 DLD DAB2 LYRM7 NDUFA6 AAK1 MICALL2 AHCY RPS24 GATD3 ZNF14 UBB DYNC1I2 SLC35D1 LDHB AQP3 LYZ UQCRQ EPCAM TMUB1 DAZAP2 PPIC PRSS8 PABPC1 FAM162A RPL30 UQCRH NCOA6 COQ9 HEXA PPP6R2 KAT6B TMX4 LRRC1 TPD52L2 TK1 GABPA SRPRA ANKRD46 BTBD1 NDUFS3 BACE2 AGO1 PSMD12 UAP1 COQ8A COX7A2 UQCR10 PLAUR LAMP1 RPLP0 ERMP1 LY6E PTAR1 WDR45B ATF4 CLUH CXCL17 RRP1B TRNP1 FAM43A RPS13 ZBTB4 CPT1A MYSM1 ZG16B SLC17A9 CEACAM6 ALDH2 GBA2 PFKFB2 CREB3L1 BLVRB TMSB10 MPC2 ALDH3A2 MED20 PDCD4 ANXA2 AZGP1 FASTKD1 UHRF1 PLPP2 ISG20 SECISBP2 VLDLR RPL27A ELF1 TRIM28 GSK3A KLHDC3 FBL AKAP1 GSTM4 RAB10 GAS2L1 PIGT EGFR TBC1D13 PCNX4 RPL29 CEACAM1 CDT1 LGMN DDX39A PPIF CD81 ARF1 FYCO1 RPL8 PTGES2 PTPN12 ZNF480 RPL34 NONO BNIP3L QRSL1 CA2 TPI1 CENPE TUBA1C TSTD1 DUSP11 CHMP5 MFN2 WBP1L COX10 LDLRAP1 SPNS2 HLA-A ANO5 TIMP1 VIL1 WHR1 XPR1 MRPL12 CLYBL LYNX1 SLC25A4 DDX21 GLB1 COX15 GTF3C1 TMEM54 HNRNPM B4GALT3 EIF3F OXR1 MKKS CMTM4 RPL19 ATP1B3 CTNNAL1 CYBA MCRIP2 GALNT2 TIMM8A CD2AP MAPK6 GTF2A1 ARFGAP2 SSR4 RNASET2 ARPC1B DCTN1 MPDU1 S100A14 NPM3 GOLIM4 HAS3 THBD CHCHD4 ERGIC3 UBIAD1 SERF2 LAP3 SLC35B2 MED9 PSMB2 UBA1 FAABTP SIK1 ZNF768 GAS6 CALM3 R3HDM4 FRAT2 TXN2 PLA2G2A RILP RPA2 CANT1 SLC29A2 GSTP1 RPL10 CPAP KCTD1 CCND3 GDI1 RPS4X RPS20 TMEM87A RPS27 TP53INP2 TMEM160 TRIP11 CKMT1A LRRC58 JPT1 CAPS ACSL4 OPA1 KDELR3 ZKSCAN1 DST AP5M1 DGAT2 CTTNBP2NL BTF3 RBM27 ATP5PO ALDOA GOLGA7 OGDH RPL7A SPRY4 NCOA4 SPINT2 ITGB5 CAMSAP2 CARNMT1 CPD COA6 LAMA1 ARL14EP RPL3 DCAF12 DKK1 STARD10 GRN UNG RPL32 CLIC1 RDH10 TOR1AIP1 MFSD6 UNC93B1 RNASEH2C GABARAPL1 CUTA NT5C3B DENND4B HMGB2 WNK1 COX4I1 ZNF148 FKBP4 UGDH MXI1 TMEM127 CEBPA FAM120B PTPN14 CHPF2 CFL1 UQCRFS1 RPLP1 KLF5 SUPT5H GPATCH8 NRARP MCFD2 ACTG1 UBR2 MTFP1 COMT HSPA9 PLPPR2 KLHL24 LPIN1 TMED7 PSD4 ACACB CCDC183 RELB FAM3B JUP EXOSC5 COL17A1 SLC44A4 KIAA0040 FZD3 ATAD1 ATP5MC1 GRK5 HELZ TEX30 CD24 SCNN1A CPSF2 MRPL17 RPL35 ALDH1B1 MIPEP ZDHHC23 RPL18A COX5A NDUFA1 ANXA9 ENO1 ST3GAL4 SEMA3C PSEN2 HMGCS1 EEF1A1 SLC41A1 MIMS1 PPIA SLC75A1 UBALD2 PHF20L1 NR2F6 RAP1A ZBTB38 ABHD4 TFF3 SLC28A3 GALC GRK2 LEMD3 PHF1 PRPF40A TBC1D17 MAP3K1 KHNYN ZNF512 STARD7 EML4 LPP CCNI MARCKSL1 ATP1B1 KDELR2 ERBB3 NCAPD2 DARS2 API5 ZNF525 COX8A RPL13 TMED3 TMBIM6 TMEM65 CHCHD10 CALML4 MAGED1 PLPBP IDH3A ABHD12 ABCG2 OPLAH NDUFA5 YIPF1 GATM NIPA2 TIPARP COX6B1 PTPN3 FAF1 MTIF2 FH HDAC5 NDUFB5 NCOA2 PDXDC1 SLC7A7 VWA1 KCTD3 SOD2 FASTK RPL37 CYB561A3 PFKM CRACD EXOC4 ALDH1A3 SPIN1 TMED5 NDRG2 NDRG1 SRP9 RPS19 CD82 ZDHHC12 BTBD2 ITGA6 OCIAD2 MPC1 CALU ERC1 MORF4L1 FZD4 CLDN18 ABHD2 XRCC1 SLC48A1 RPL35A KLHL9 RDH13 NT5C3A MAGEA6 CREG1 RPL12 JTB STK26 ZNF527 NDUFS1 OAS1 SLC1A5 ANKRD50 CTSL CYC1 URB2 MARK1 FAM8A1 CYP51A1 SFMBT1 OXNAD1 NDUFAF8 RTKN RPL7 PDIA5 MTPAP DSP TGOLN2 ATP5F1A APLP2 SIAE SLC25A11 SUZ12 ESRRA IGF1R MED8 RPP14 APPL2 TM9SF3 RPSA ENTPD6 TPM4 COBLL1 ADI1 TRAM1 REG4 RPS14 SMG1 YIPF2 RYK ERV3-1 IL1RN LYPLA1 CORO1B HSPA14 UTRN MKRN1 USH1C MACROH2A1 FLOT1 PTGFRN SLC31A1 KCNK6 NAP1L1 RNF168 PGLS ARHGAP35 TFRC AQP5 SMG7 TCN1 LRCH3 PPIL4 ELOVL7 STRADB DDC ANAPC7 ACAA1 SETX ZDHHC6 GOT1 SLC9A1 ARL14 ARHGAP5 GPI MRPL4 TMEM135 UGP2 GJB2 PRELID3B RIPK3 TMSB4X HINT3 ASXL2 FOXA3 CDR2L NR1D1 DRAM1 FXYD5 SDHD ZBTB43 DGKD BTG1 GPAT4 ADAM15 GADD45B DENND2B MRPS30 SFXN4 MIEF1 KCNK2 MXD4 DHCR7 R3HDM1 RPL6 HNRNPAB ARFGEF3 ATP5MK CUL7 AKT2 TUBB CDK6 XBP1 HSD17B11 DVL3 ENTREP3 SPTBN1 NFKBIB KIF5B NECAB3 SLC25A5 RPS6KB2 RANGAP1 PANK1 ARPC1A ATP5PD FTL CRAT GTF2E2 RRBP1 RBM3 PTP4A3 LSR XKR8 TRPC4AP LZTS2 INPP5K OTUD4 SLC25A23 WEE1 MTFR1 TENT5A HOOK1 HPS5 CD63 TNRC6B TLCD3A PPP4R3A RGS5 EIF4EBP2 SERINC2 PRPF6 SENP2 GFUS BET1L CTDSP1 SCAMP3 CD59 SPG21 SYNJ2BP NPC1 SUCLG1 FKTN CLDN4 PCLAF ATP5F1B GOLM1 UQCRC1 CAPZB ZNF219 APPBP2 STMN1 SPOP RHPN2 LITAF PTPA NRBP1 DAP HMGA1 M6PR KIF21B LAMC2 CPLX1 EI24 NRP1 EZR WDR83OS APOOL SORT1 PALS1 YTHDC2 TRIM3 MLPH LAPTM4B PRR14L TMBIM1 TRUB1 VDAC2 CNN2 RPS3 TLN2 PBX2 RPS9 TMPRSS4 TVP23B H2BC12 RPS12 CD68 ATP5MG KPNA2 SELENBP1 SOX2 RPS7 PPP1CA CRTC2 PKP3 SLC45A4 GFM1 NDUFV1 SIKE1 COX5B RPS29 SUN2 VAT1 NFKB2 VAMP3 P3H4 RAP1GAP DYNLL1 NIPSNAP2 KIF22 TOMM70 ZNF850 LYPD3 AGR2 COXFA4 EEF1B2 PSAP MKNK2 ANP32B IGFBP4 KAT6A GBP3 VPS13A POLR3H BAIAP2 AKT1S1 NELL1 GLO1 TRIM29 ANKH SPATS2L YIF1A COX7C TIMM17B SLC17A5 IMPDH2 EEF2 PIK3R2 LARP4 RPLP2
Column: 41388_2022_2465_MOESM6_ESM.xlsx-C-Unnamed_0
Caption: PPARGC1A, which has previously been shown to act as a potential coactivator protein for HNF**4**  Supplementary Table 4

Genes (57): SDHD GABARAP TOR1AIP1 GPI FAM162A ATP1B1 GPATCH8 ZBTB17 ESRRA MKRN1 PIP5K1A COX15 GOT1 TBC1D10B NDUFA1 ERMP1 MDH1 USP21 NDUFB5 AIDA TUBB UQCRC2 UNG AFG3L2 RAP1GAP ATP5PD EIF1 TCF25 CYCS COXFA4 UBA52 ATP5MC3 BYSL COQ3 ATP5PO AURKB INTS10 ELOF1 GTF3C1 SERP1 ARHGAP35 TMX2 MED20 NDUFA8 UQCRC1 ZBTB4 LGALS4 SDHB SLC25A5 GLE1 CPT1A COA6 PTPA DLAT PPIA SUCLG1 SPOP
Column: 41388_2022_2465_MOESM6_ESM.xlsx-D-ACO2
Caption: PPARGC1A, which has previously been shown to act as a potential coactivator protein for HNF**4**  Supplementary Table 4

Genes (122): MRPL12 SIKE1 MRPL34 CANX PHACTR4 SERP1 ARHGAP35 SPOP OGDH MRPL15 MED9 AIDA COX10 COX4I1 PRELID3B NR1D1 HIGD2A BTBD1 CYP51A1 CPT1A STARD7 MFSD6 NDUFA6 MAGI1 HSPA9 RAP1GAP AHR TFRC SIK1 MRPS25 COXFA4 SDHD UQCRB DCAF12 SLC25A5 ANP32E GAS6 ZNF527 TIMM8A FRAT2 SLC29A2 CHCHD10 MRPS12 ATP5PD MKNK1 ZNF768 MDH2 NIPA2 GPI UQCRH TMEM65 SFXN4 COA6 PTPA DLAT GOT1 TOR1AIP1 TIPARP IMMT GTF3C1 PTPN14 MTIF2 CLYBL ATP1B1 CYCS ESRRA PPIA LYPLA1 MKRN1 AURKA BDH1 OPA1 TMEM127 MDH1 ATP5MC3 MEGF8 ASXL2 TRAM1 SDHA AURKB MPC2 CARNMT1 UQCRFS1 GATD3 VPS13A ZBTB4 AFG3L2 MRPL35 ENDOG NDUFS3 DCTPP1 ALDOA UQCRC1 EEIG1 VDAC3 RPP14 UQCRC2 UNG MGA INTS10 ZBTB43 MKKS DLD CHCHD4 ATP5PO NDUFA8 PLGRKT KLF5 CISD1 NDUFB5 GPATCH8 UQCR10 POLR1A NDUFA1 NDUFB9 ERMP1 SUCLG1 FAM162A ATP5MG TUBB MED20 COX15
Column: 41388_2022_2465_MOESM6_ESM.xlsx-E-ACO2
Caption: PPARGC1A, which has previously been shown to act as a potential coactivator protein for HNF**4**  Supplementary Table 4

Paper: PMC9586873 (part 3 of 3)
